Paper: PMC13704796
Gene lists read by software from the paper's tables and supplementary files (Rummagene). Names were converted to human gene symbols, whatever the organism studied; row order is not kept.

Column: v1.xml-Table_4-Marker_gene
Genes (7): CD8A CD14 PPBP KLRD1 IL7R TNFRSF17 MS4A1
